Paper: PMC4876941
Gene lists read by software from the paper's tables and supplementary files (Rummagene). Names were converted to human gene symbols, whatever the organism studied; row order is not kept.

Column: ijn-11-2163.nxml--Gene
Caption: 3-phosphate dehydrogenase as an internal control. The sequences used for qRT-PCR are summarized in **Table 1**  qRT-PCR primer sequencesGAPDHIκBαp100IKKβCXCL9IL-10CD206CCL3
Genes (5): CCL3, CXCL9, GAPDH, IL10, MRC1
